Gene lists read by software from the paper's tables and supplementary files (Rummagene). Names were converted to human gene symbols, whatever the organism studied; row order is not kept.

Genes (18): AJUBA CASP8 CDKN2A DST EP300 EPHA2 FAT1 FAT2 FBXW7 HRAS KMT2D MUC4 NFE2L2 NOTCH1 NOTCH2 NSD1 PIK3CA TP53
Column: v1.xml-Table_1-GeneSymbol

Paper: PMC4761501
